Gene lists read by software from the paper's tables and supplementary files (Rummagene). Names were converted to human gene symbols, whatever the organism studied; row order is not kept.

Genes (1165): PGS1 ADD3 PNISR LACTB2 TMX1 TP53AIP1 RTKN2 CREB1 INTS2 WSCD1 CKAP2 ZNF585A EXOC6B PHLDA1 RRP12 SEMA6A KCNG1 CCNE1 TMEM254 CENPL AOAH INPP4B GIGYF2 N4BP2L2 FGFR2 PTGS2 VASH1 WFDC8 YIPF4 SLC7A7 ZNF623 ASPM SUCLG2 UTP23 ZNF416 GDAP1L1 KDM6A TERF1 RAB40AL ITGB8 VPS13A MALT1 SLC25A43 PHF19 WFDC9 PELI2 B3GNT2 DEPDC4 SSTR5 EHF GPRC6A SYT15 PAGE1 TUBGCP5 WDR38 ATP7A GRIN1 ATP6V1C2 ANK3 LARP4 ACTN2 CYB5B MAGOH SSTR2 B4GALNT4 LY6G6F NADSYN1 MTCP1 ETS1 ZFP64 TAGAP MKX TMED7 TMEFF1 FAM120A TANK CRYZL1 FBLIM1 DNAJC3 SERPINE1 KRR1 OCIAD1 SMARCA1 GPM6A DNAJC5B GCLM AARSD1 SECISBP2L GLYAT SACK1A MAPKAPK2 RIPPLY2 MAP4K5 KLHL5 ALS2 MT-ATP6 RPL37A VEZT NT5E CEP170 DUSP16 CNR1 ZMAT1 SLC35F5 EIF1AX GTF3C3 GANC GATAD1 TMEM67 TFPI2 TXNDC9 RBM25 KDM6B USP42 IFIH1 NACA2 VWA5B1 ENPP5 ELOC PIWIL2 CYBC1 THAP6 RHEB HPS3 GALC DENND4C SENP6 MSI1 DRC8 LMCD1 REEP3 JADE1 EARS2 MTCL2 FAM194C WWP1 NADK2 SMC5 RAB3GAP1 MISO1 PAIP1 LILRA4 PSMC2 VWA5A ZNF624 NABP1 NET1 BBS10 POLRMT NIP7 UBE3B BLOC1S6 TXNL1 ADGRD1 NEK7 CHPT1 PLA2G12A GATA4 PECAM1 PRELID3B TSPAN12 LPXN RAB33B DIPK2A SYN3 DMXL1 GART SAE1 CD79B WFDC12 PPP3CC NDUFA5 MIB1 WNT16 ZDHHC2 FBXO5 RBM3 KLHL24 ALKBH8 PPM1M CENPQ EFEMP2 DLAT SKIC3 ANXA2 LEPROT DNHD1 DENND5B CACNA1E PDE8A PRKAA2 SGMS2 TMA16 PPP1R9A PARP11 TAMM41 NUMB LYPD6 FNDC3B SCAMP1 PARD6B ZNF280D C4orf46 MED4 ETFRF1 ADD2 CDKN1C WLS OR10H1 TAB2 CFAP97 CSPP1 CPOX PSIP1 PRNP HOOK3 ISOC1 PRKAR1A UBR3 NBN IFRD1 RCHY1 NR2F2 TMCC1 CDK5R1 CBARP SLC35A3 GNG12 OTUD4 IL18 DCAF7 CYP3A43 EIF5B TCP11L2 MBTD1 ARMCX3 NR1D2 VCAN LONRF1 LAMA4 FBXO3 HSF2 NFIB BMAL1 SMARCA4 MGAT2 KTN1 SLC12A4 PLCE1 NAF1 IFNA14 TMEM87A SLC16A7 GPALPP1 ZNF468 UBE3A ODF2L ZNF710 GRAP FAM161A VEZF1 ESCO1 WDTC1 REXO1 RSPH14 C8orf74 RRM2B SLC2A13 ECT2 SLC12A2 HSD17B12 ANKRD13C ADK SOCS6 CAPS CYP39A1 KCTD3 SLC9D1 KRIT1 LIMD1 MEDAG FBF1 SRFBP1 EEF1A1 SLC10A4 CDC27 ZNF430 NDC80 IGFL2 UFL1 CHUK SLC39A2 RFC1 ENAH SUDS3 ZNF566 ARFGAP3 UEVLD TUBE1 RANBP9 AVIL ZNF518B SH2D3A LOC728743 SETD2 PPARD LMO4 CCDC186 BOD1L1 NEMF BBS7 C6orf120 BMPR1A ZFP90 EIF4G3 ZNF780B ATP8B3 PRPS2 ZEB1 WNT5B ATF6 ITSN1 SLC25A16 UFM1 UBLCP1 ITM2A MYCN MED30 PTGR2 PM20D2 CNGB1 FAM3C TRIM4 RNF125 CADM3 POLR2K COL6A1 DIPK2B ALDH3B1 RGS14 DDHD1 ALG10B ZNF160 SLC22A3 SMCHD1 NEK6 DIP2A CNTNAP4 PDE4A IFT56 SLC25A27 STK3 UNC13A CALD1 XRCC2 RNF138 PDLIM5 TAF1B ILDR1 CEP89 TATDN3 MARK3 JMJD1C PCGF5 IPMK ABCC3 AP1S3 ATRX PRKDC RFFL PRKD3 TRIB3 EYA3 SLC4A7 GTPBP4 INKA2 SEC16B SMC3 QKI HAP1 SLFN5 PLEKHA2 ATP2C1 CYP1B1 PGAP1 KIAA1586 CHST8 MTM1 BPNT1 RBP5 LIN9 CMC1 KMT2E MPP7 DTX3 FAM91A1 DNAJB4 EEF1E1 PHACTR2 STRN3 RUFY3 CRCP NPAP1 FAM149A DNAJC10 NTRK3 CTBS CYP2C9 PRUNE1 KLF7 PFN4 CSMD1 SNAPC3 PPP1CB CSRNP3 ZNF611 CLN6 BKGD MCM9 ERI1 ESF1 RBL1 EREG XRCC4 DIAPH2 DNAH6 AGPS SEC23A SCOC TP63 GK5 DBR1 KDSR RNFT1 CEP295 CHRNA3 HMGN5 EHHADH NDUFAF7 MFGE8 LYPLA1 RNF13 FBXL18 TNFRSF19 KRT38 GPD2 MIB2 ABCC12 CEP112 NUP58 RFXAP TRIM8 ZNF770 PADI3 HGSNAT RWDD3 INTS6 C6orf62 C5orf24 ZNF688 LILRA5 TPM1 SULT1B1 CLDN19 TAX1BP1 IRS1 ZBTB7B ZFR NUDCD1 ACTL6A PIGT SLU7 ETV1 ORC5 USP43 CISD3 FHL1 SUMO1 IL31RA FBXO32 KIF21A FH TP53I13 UBA2 STK10 OCLN UBB IL7R SLC25A40 HIVEP2 PRIM2 MOB1A EEF1D CREM IBTK CLIP1 QTMAN CDK12 ZNF644 VRK2 EVI5 DEFB1 KCNJ10 ARL6IP6 ST3GAL3 CPM NPNT CDKL5 TC2N SEMA3C PKP2 ADAM33 WTAP GALK1 UBE2E1 CD84 NCKAP1 SPRED1 LRP6 KLF5 STMN1 APP MTMR11 MC4R LRRCC1 GPR25 AS3MT AHCTF1 SPATA7 PPP4R3B HAUS6 KIR2DL2 ATP6V1D PABIR2 ETNK1 SPATA31G1 RB1 TCEA2 CUL5 ENPP4 RBM26 DOCK1 CD24 CRACDL USP1 DCPH1 ALMS1 LUC7L2 RP2 TMF1 ATG12 MIER3 SOCS5 HMGA2 FANCM PPP6C GCA SIKE1 HSP90B1 FABP6 RBPJ BLZF1 MPRIP PRKAA1 CAAP1 DENND6B MYO1B GUCY1B1 ZNF184 CMTR2 EIF4E ESCO2 MROH7 RPL35A YEATS4 SLC25A37 EID1 AHR CSH2 AMBRA1 RPP25 CALML5 EDEM3 MEX3C CDC23 NRAP PHF6 XPOT BNIP2 EFCAB6 ARL5B SNRPE HACD1 SNAP23 TMEM144 SERINC1 TIGD4 DNAJA4 CCNT2 MED13L PET117 LSM5 CABP4 EPCIP U2SURP YPEL2 MSX1 CDC42EP3 PLSCR1 FAM168A DMP1 DTD2 MASTL CHD2 PAWR ACSL4 THUMPD1 PPM1B JAM2 STK26 TH GTF2F2 SGMS1 SOAT1 KANK4 PSPH SPIN4 TSPOAP1 EPRS1 ZC3H7B DEFB124 CUL4A DENND1B ARMC1 TEX15 CTH FCGR2C ITPRIPL2 ATP13A3 CCNJ KRTAP13-1 RAB27A ATP11B HNRNPH1 RAD21 F2R RSAD2 DCUN1D1 HOXD4 GPR155 GJD2 ZC3HAV1L GKAP1 METAP2 ZSWIM9 KIF23 UBE2F CIMAP1B OTULINL NOCT NIPSNAP3A RNF11 MSANTD2 TGFB2 MIS18BP1 EEA1 NDUFS8 PRKCB ZNF83 PFDN4 ZBTB1 ZNF148 ARID1B TMPRSS15 SLC30A6 TSPAN31 FAR1 SMURF2 MINDY3 UBA6 PGRMC2 PDCD4 TM2D1 STXBP3 BEST1 PACRGL WDR76 STOML1 PCMTD1 EPPK1 HBM DSN1 FBLN5 ZMYM5 PEX7 INHBE RESF1 C11orf21 DNAJC21 CEP104 USP48 NFATC2IP RAD51AP1 TINCR TRD UNC13D ABI1 EFCAB14 ZNF44 SVIP HDAC9 RPL7A SERAC1 FAM186B GPR37L1 SLC25A21 CCDC59 TRIM5 ADAMTS6 MEF2D TK2 ABAT BPTF TRAPPC13 NUDT4B C1RL PPIG S100A1 CWC22 BRIX1 MOB1B PTGDR2 BBS5 SGTB GJB2 TCF4 MBNL1 CDC14A CD2AP MAP7D3 NUCB2 UBE2D3 SMIM8 MRPL19 MGA VIRMA RPAIN USP28 AZI2 TMEM151B JAG1 PIGW CENPO PCDHAC1 ESR1 IL9R RECQL PLPBP VPS41 THAP5 SP3 FGF9 DRD4 STEEP1 TTC3 SH3BGRL RAP2C TRARG1 APOE BCL3 BMP8A CCDC82 CIP2A ZNF273 SULT1E1 PEX13 SP8 SYN1 PIP4P2 ZNF709 STX11 KLRD1 PITX2 PHAX CISD2 HERPUD2 CELF5 ERBIN ACSM3 DZIP3 PLAAT2 MPHOSPH9 CENPK CEP57 SREBF1 RAB3IP XPNPEP3 CARNMT1 PHLDB2 HEATR5A GTPBP8 IFT122 PKNOX2 RAC1 SOS2 MEIS3 CRACD VPS4B SYPL1 DCAF10 SIRT1 OSBPL8 KRTAP9-3 TSLIG3B TGIF2LY CDKN2C BRMS1L CCDC88A STPG1 HAUS2 NBPF3 UBL3 FBXO11 CALM3 RSU1 CD300A PBRM1 KCNRG SLC30A5 HYCC2 SBF2 AP2A1 SSB BICD1 SLC1A4 APOLD1 PROM2 PDCD7 MTAP C4BPB CREBZF RBL2 SLC35G1 ARLN ENO3 SMAD7 FAM76A MRPL50 ZNF827 SLC35E1 PADI4 REST SWAP70 CEP63 LAMB1 MAGT1 COBL ALG13 BCAR3 CEP57L1 IL16 NEURL1 ATF1 MT-ND6 NUDT12 CYP51A1 NTN4 SHCBP1 PATJ MAP4K3 CBX3 SLC22A23 ATP6V1C1 LYSMD3 EIF2AK4 AVPR1A INHBA GTF2H5 SDHAF3 TFPI DUS4L DKK4 SPAST AP1AR CEP290 ARHGEF26 AZU1 DUSP6 PCDHB5 KLF9 GORAB TMEM69 NAA50 MEX3B KLF3 RPRD2 IFNA4 NAP1L1 RAB7A NUP160 ATP8B1 FAM241A SBF1 CLIP4 FGFR1OP2 ESPNL TSPAN10 RAB12 GCNT7 CYLD HNRNPDL PRPF39 MTR ARHGEF37 SH2D1A HCFC2 LRRFIP1 ARK2N ANKRD12 UBE2D1 DICER1 HPS1 WASL DEPDC1B SLC6A13 FGFR1 YES1 MYOZ3 ABHD13 PIGX EPOR GP2 CHORDC1 COL1A2 WIPI1 TMOD3 BTBD19 HSPA4 IRAK1BP1 DARS1 HOXD10 CPPED1 PTPN13 NDUFS1 SLC35E4 CSNK1A1 DESI2 CHM TBL1XR1 EIF3M KICS2 CCDC13 TNRC6B MMP16 TRIQK RPS17 TAF3 EGFR IFNL2 LOXL2 ZBTB35 FBXW12 DLEC1 RAB11A MAPK8 TTI1 PTPN2 CDC73 LRP12 IKZF5 IREB2 ZNF329 APLP2 AFF2 DAGLA DAPP1 CASP6 SMAD5 GUCY2C ELL2 ANKEF1 CHMP5 ASPH PLAGL1 ENDOD1 N4BP2 HBS1L UTP25 PTAR1 BCAP29 GLS NFIX FMR1 ASB1 MTHFD2L MCF2L PPIL4 APPL1 EIF1 TOP1 LAIR1 IPO5 POMP ACO2 SLC18A1 HSDL2 SCT DHX36 ERICH5 NR4A2 DCLK1 TNRC6C SPRN CCZ1B RASSF8 USP32 STAG2 CCNB1 ENOX2 ZNF343 AK3 WDHD1 SLC35H1 PDE6B KCNC2 PTP4A1 MCL1 LARP1B RSPH10B2 TRAPPC6B RB1CC1 APOBEC3B NPHS1 XRN1 CLN8 CEP70 CASQ1 DNAJB9 ODAD4 RSPRY1 PXYLP1 MAP2K7 CCAR1 DUSP4 SPX DPF3 AEBP2 FAM120C PHF3 ASF1A SAV1 RPL15 IFNA17 FANCB H4C2 RAD18 STK38 BTF3 AREG TCAF1 TVP23B TMED2 ODR4 MITF SDCCAG8 TPR NAA15 SPTY2D1 FAM204A SNX13 AKNAD1 WIPI2 FIP1L1 TRIM13 GJB4 GFOD1 RIOK3 ZC2HC1A ATP11A MEIOC LGR6 ZNF93 MBP PAPOLA AGFG1 MAD2L1 TOP3A NUDT6 C2orf69 CAND2 ZNF655 COX11 SRSF11 MATCAP2 BICRAL FRMD4A HLF ZGRF1 NFYB MARCKS IAH1 SLF1 MTF2 RPS6KA5 NOL4L OPRL1 ARHGAP5 PRPF38B MT-CO3 SERPINB8 TMTC1 ZBTB10 ITCH SRGAP2C TMEM64 COQ2 RPUSD3 SPIN1 SNX20 SLC6A19 DCLRE1C SMS FGD4 PDS5A METTL15 HACL2 ERCC8 PPIP5K2 RPS27L HINT3 AKT3 CSGALNACT2 MYO5A RASSF5 RIPK2 USP45 ZNF254 BCLAF1 E2F8 SCAF11 IRF2BP2 KLF10 EHBP1 NEIL1 TTC33 LYRM7 ANXA7 ALPG SEC24D AHNAK2 OTUD6B TMEM107 TTC38 EIF1AY ACER1 GGTLC2 FGF18 TMEM184A FAM169A FST MDM2 POC1B WNK4 DDX18 PCNX1
Column: 41419_2018_925_MOESM1_ESM.xlsx-Sheet1-Annotation
Caption: To screen miR663a target genes, we performed cDNA microarray analyses using CC HCT**1**  Supplemental data file-1

Genes (61): PBRM1 STEEP1 ITCH KLF5 NFATC2IP TRAPPC13 RTKN2 SLF1 RBL1 ZMYM5 NAP1L1 GCLM NUP58 AZI2 PARD6B UFL1 ELOC CARNMT1 ZBTB35 GRIN1 YEATS4 PTP4A1 PPM1B EIF1AX DEPDC4 EIF4E BLZF1 ZNF623 YIPF4 SGMS1 MKX ACSL4 RSU1 RP2 MEX3C KLHL24 NUMB AGPS HERPUD2 SLC35E4 LPXN ATG12 C5orf24 CBARP NDUFS8 KLF9 CYP51A1 PPP1CB ADK HBM HAUS2 EID1 OTUD6B SCT ATP11B TMA16 TMEFF1 UBB MEIOC ESCO2 AREG
Column: 41419_2018_925_MOESM1_ESM.xlsx-71_gene_list-gene
Caption: To screen miR663a target genes, we performed cDNA microarray analyses using CC HCT**1**  Supplemental data file-1

Paper: PMC6113222
